Paper: PMC13728165
Source: Rummagene, which extracts columns of genes from supplementary tables. Genes are given as human symbols even where the study used another organism, and not in the table's order.

Column: 41467_2026_78304_MOESM7_ESM.pdf-10-ANNEXIN
Genes (7): NAMPT FCER2 SPP1 SEMA3F CRYGC CD80 MIF
